Gene lists read by software from the paper's tables and supplementary files (Rummagene). Names were converted to human gene symbols, whatever the organism studied; row order is not kept.

Genes (7): GPBAR1, CYP7A1, INSR, GCK, NR1H4, AKT1, GYS2
Column: ao4c07463.nxml-Table_2-target_gene

Genes (40): PHEX, CYP4F2, SSX2IP, GGTLC1, GATM, CYP4F3, ENOSF1, PLOD2, NOS2, ANGPTL4, AQP12B, ABCC6, UACA, SLC11A2, SLC16A4, LCN15, ARHGDIG, ADA, MYO7B, FAM13A, GHRL, SLC6A8, HMOX1, PIWIL2, MMEL1, STAT6, TM4SF20, UNC93A, APOBEC2, CCDC170, NANOS3, WNT11, GGTLC2, DIRAS2, BEST4, FBXO2, TMPRSS15, ACADSB, RNF186, MAMDC4
Column: ao4c07463_si_001.pdf-7-Genes

Genes (40): PODXL, STOX2, SLIT3, LHX6, PROM2, LAIR2, CLPS, KLK12, THBD, SLC2A10, PMP22, S100G, MAMDC2, BCO1, DEFA5, TSPAN15, ZBTB16, GPX8, GUCA2A, GZMA, CNP, ASPHD1, FOS, CYP3A5, HSPA12B, COL15A1, COMP, PAPPA, EXOC3L4, DEFA6, EPHB3, ERP27, CYP3A7, PI15, PRR5-ARHGAP8, CDKN1C, FKBP5, SMOC2, RASIP1, EHF
Column: ao4c07463_si_001.pdf-8-ADH4

Genes (41): KANK4, AGR2, SPDEF, LRRC17, MT1F, C7, CYP4X1, HEG1, NCCRP1, LDLRAD2, ERAP2, LPL, AKAP12, REG3G, TFCP2L1, LCT, PLA2G2A, MT2A, BEX2, GPT2, AQP2, HSPA5, SLC7A2, CRLF1, TMEM100, TESC, PTGIS, SFRP1, FAP, PRSS56, ARL17B, LIFR, DPT, REG3A, LDOC1, TNS4, MADCAM1, C2CD4A, KLF2, TMEM213, THBS4
Column: ao4c07463_si_001.pdf-9-IGFBP5

Paper: PMC11561767
